Paper: PMC11590868
Source: Rummagene, which extracts columns of genes from supplementary tables. Genes are given as human symbols even where the study used another organism, and not in the table's order.

Column: antioxidants-13-01424.nxml-Table_1-Gene
Genes (6): FSCN1, MITF, MC1R, MYO5A, TYR, RAB27A
